Paper: PMC6056427
Source: Rummagene, which extracts columns of genes from supplementary tables. Genes are given as human symbols even where the study used another organism, and not in the table's order.

Column: 41598_2018_29240_MOESM4_ESM.xlsx-master_quantificationmatrix-Gene_names
Caption: as PLOD1 & PLOD2, an ECM generating protein (Fig. 4B, Table 3, Supplementary Table **S3**)  Supplementary Table S3
Genes (1290): HARS1, RTRAF, NIT2, FLNA, MPST, IPO9, COPE, DSTN, NT5C2, NPLOC4, VCL, RPRD1B, HSPD1, RPS15A, PEPD, HSP90B1, UAP1, MSH2, BCAP31, EIF3H, DLST, ACSL4, POGLUT3, PFAS, DDX1, FLNB, RAB5C, ARHGAP29, ABCD3, ARMCX3, UBA2, PSMD7, COPS2, CCT4, PRDX2, P4HA1, CTSZ, TRIP12, ACLY, DDX51, IGFBP7, ENPEP, COX4I1, RPLP2, UROD, CLINT1, MYLK, ARL1, RMDN3, LARP1, PLD3, VAV2, ACO2, LRRC59, PARK7, QKI, MYL6, ITGB5, RPL13, LGMN, ALDOC, UBA1, ERO1A, CAV1, PSME3, ENO2, ACAA2, SRSF3, SNX6, RTCA, MCM7, RHOA, ATL3, PGP, HADHA, CYFIP1, AP2M1, TALDO1, TPD52L2, SLC25A11, LRPPRC, CAPZA1, HEATR1, FUCA1, RCC2, S100A6, AP2B1, MTAP, SLC25A1, TXN, MAGOHB, TNPO3, RPL7L1, MAN2B1, KIF5B, PPIB, RPL28, HIBCH, CTBP1, FAHD1, ANP32A, ELAVL1, VPS35, SCFD1, CNPY2, PTGIS, CD151, CNBP, VAMP3, CYB5R3, HSP90AA1, OCIAD1, ELOC, HSD17B4, MSN, ENAH, TBCA, LMNA, THOC2, AP2A2, HMGB2, SNRPD3, HSPG2, SART3, UTRN, ATP6V0D1, RPL24, HSP90AB1, PDLIM1, MCM6, B2M, VAPA, SNRPA1, CCDC47, PDXK, AIMP1, EWSR1, RSL1D1, LARS1, RFC2, NUTF2, RARS1, HNRNPAB, SRSF2, BANF1, TPP1, LUC7L2, TUBA1C, FUBP1, STX12, CAMK2D, NDUFB10, SF3A1, TWF2, GAR1, MMS19, LRP1, GNAI2, COX6B1, SNX3, PSMD2, H3-7, NSUN2, RPL36, AKR1A1, DPYSL2, GOSR2, SUB1, TXNRD1, ISG15, MAT2B, CD2AP, RBM15, DYNC1H1, NAPA, YES1, NDUFA12, EHD2, RCC1, ITGAV, MDH2, CKB, PFDN6, P3H1, VIM, MOV10, AK2, DDOST, CPOX, MAPK1, FHL2, UBR4, DGKA, NUCB1, GET3, PPP1R7, GLS, H1-2, RPS29, FASN, DCBLD2, ERP29, PRKAR2A, SNRNP70, GLOD4, CD109, FAU, HNRNPC, CD9, RPS28, TXNDC12, DBT, PSMB1, RPS25, ANXA6, ACAT2, STAT3, NCAM1, NACA, RPA1, KHSRP, ANXA11, RPL3, ATP5PO, GPI, DNM1L, EEF1D, EIF3B, TARDBP, SRSF9, ACAT1, SFPQ, EIF3F, MX1, FLNC, ABCF1, TRIM28, TUFM, TAGLN, TPT1, CTSC, EEF1B2, PYGB, IMMT, ATP6V1C1, EMD, ATP5IF1, COL4A1, CPQ, ZC3HC1, CAPNS1, ACO1, SFXN3, MCM2, DDX21, EIF4G2, GOLPH3, LAMTOR2, PFKL, RDX, RPS7, HACL2, BAG5, EDC4, DCTN2, SMCHD1, CCT3, SEC24C, P4HB, NUP205, SF1, DPYSL3, TGFB1I1, DST, DHX15, PGM1, HNRNPA3, HNRNPA0, DKC1, ATP5MG, XRCC6, KARS1, CNP, ECH1, EEA1, CKAP4, PFDN5, LAMB1, PGLS, OAS3, CAPZA2, RPSA, INA, FERMT2, MOGS, EHD4, AP3D1, BAG2, TNS1, CORO1B, GXYLT1, FAM114A1, POLR2C, RPS14, ECI2, DDX39B, LCP1, PSMD6, CD59, SARNP, CFL1, SF3B4, TP53I3, EIF2S2, RPL35A, SEC31A, ATP6V1B2, RRBP1, TFRC, RELA, PPP1CA, H1-5, SCARB2, RPS18, EPS8L2, PDLIM7, YWHAE, HNRNPU, PFDN1, M6PR, PRPF8, SEC23A, KTN1, LMNB1, CBX3, NSFL1C, DYNLL1, EIF3L, HEXA, SAR1A, ECHS1, NUP188, PSMD5, RAB21, RPL35, PIGS, EIF4E, HNRNPH3, HADHB, GMPS, HK1, VAPB, LGALS3, RHOC, EIF2AK2, FKBP9, RPL27A, ASAH1, FN1, PRDX1, CAT, GPX1, PHPT1, MARCKS, RPS15, PDCD6IP, PGAM1, ECHDC1, CTNNB1, RPL9, G3BP1, TARS1, TBL3, LUC7L3, RPL11, GBF1, RTN4, HNF1B, ANXA1, CLIC4, HSPH1, CPSF6, ADH5, RAI14, PLBD2, LSM8, ETFB, LACTB2, NSF, MDH1, PSMC3, CAND1, RPS4Y1, AGPS, OCIAD2, DARS1, SP100, SERPINH1, FAF2, BZW1, TGM2, RANGAP1, HSPA8, TUBB, COL18A1, CTPS1, PTBP1, TUBA4A, NUP133, TXNL1, SUMF2, LYPLA2, RAB1A, CNN2, ATP6V1E1, MSH6, ISOC2, SHMT2, RACK1, RBM14, POP1, HAPLN1, P3H3, NHLRC2, ME1, TMPO, F8A1, MRE11, RANBP1, QPRT, CFL2, RBBP4, COX7A2, TCEA1, PSMB4, NT5DC1, ILF3, ANXA3, RPS17, MARCKSL1, CAP1, CCT5, RNPEP, INF2, CTSA, MYOF, MTHFD1, RPS3, ERH, RPS11, GFPT1, PNN, FKBP10, SSB, CTHRC1, PLOD2, CRTAP, RNF213, PRPF19, CDC37, CALR, TOP2A, DAZAP1, ARCN1, SPARC, PLOD1, ADD1, SRP72, RPS19, STIP1, FARSB, SF3B2, FKBP3, HLA-A, IDH1, SF3A3, RAD23B, CAP2, PSMD3, ACTR2, XRCC5, VPS26A, ATP1A1, ACADVL, YWHAG, RTCB, AP1B1, EFHD2, PAFAH1B2, CRIP2, NUP160, PSMD12, COX5B, TUBB4B, GSTK1, ARPC3, TOMM70, RPS20, FDXR, TUBB2B, ILF2, LSM5, RAN, DTX3L, ATP6V1A, RAB3B, ALDH7A1, NUP214, PSMC4, CNN3, U2SURP, ATIC, ATXN10, PRPF31, DDX5, PYCARD, GCN1, SEC13, SND1, HMGA1, HSPA4L, SCRN1, PSIP1, HYOU1, ACTN1, RRP12, IKBIP, SCCPDH, YBX1, PGRMC2, NUDT21, S100A13, FBN1, GREM1, NPM1, SERBP1, TUBB4A, SCPEP1, SMS, COPG2, PPME1, ZYX, RPL5, OSBPL8, RPL30, RPL27, HSPB1, SEC61G, BPNT1, NAMPT, MIF, PUF60, EIF4G1, ATP5F1C, DNM2, CACYBP, PLIN3, HSPA9, PGRMC1, PRCP, FARSA, PHGDH, H4C1, NARS1, RPL38, CAST, CTNNA1, RNH1, ACOT7, RPL6, NAGLU, RPL10A, TLN2, SKP1, MYEF2, CBX5, ARL6IP5, RPL7, COPB2, DYNC1LI2, TXNDC5, CPSF2, RPL4, FTO, CCAR2, ANXA5, SRM, RAB18, TMED10, TNFRSF11B, STRAP, NAGK, SLFN5, EHD1, YWHAH, NAGA, ARPC1B, CTSD, ABLIM1, CCNH, NUCLEOLIN, NOLC1, PDS5A, MCM3, RPL23, SCP2, AIMP2, HNRNPL, FBL, ACTR1A, NT5E, WDR1, RRP9, CDC42, ITGB1, BASP1, SMPD1, DUT, GSTO1, POFUT1, PSMB6, SLC25A3, CPNE1, GSTP1, PSMC6, IPO4, IGF2BP3, CSRP1, TUBB3, TPM1, VPS35L, PSME1, SLIRP, IAH1, ARPC5, VPS37A, SF3B1, YWHAZ, ARPC2, ATG7, PSMA5, PRKCSH, PA2G4, SPTAN1, SRPRA, RO60, APOBEC3C, CPSF7, PSMD13, TUBB6, KPNA1, BTF3, PDIA4, G3BP2, TMSB4X, RBM3, SEC11A, DPP7, TAGLN3, LMNB2, PDHB, CSRP2, G6PD, RDH13, PRDX3, YAP1, ABHD14B, ADK, RPS8, SNU13, PSMC2, PKM, CYRIB, SOD1, CLN5, ALCAM, PWP2, RPS3A, ME2, RPA2, LYPLA1, MRC2, AKR1B1, EIF2S1, GLB1, UGDH, CSTB, EDIL3, BLVRA, HADH, TAF15, SH3BGRL, CAVIN1, PSMA6, SEC24D, FUCA2, ARSB, PSMC1, FEN1, CRYZ, OPA1, COPB1, DDX42, IFIT1, CTTN, ERAP1, RPN1, LTA4H, CNDP2, GANAB, UBE2I, GFUS, NHERF1, EIF3K, TRA2B, SRSF7, PSMB5, HMBS, FSCN1, DBNL, CLTC, ABAT, DNAJC13, EPPK1, SNAPIN, NXN, SEC16A, TKT, CDH13, SOD2, SLC25A6, KHDRBS1, XPO5, PGD, CMPK1, MOXD1, PSMA4, NIT1, CCT6A, ACTR3, PSMA7, IFIT3, HDGF, SUCLG1, TNPO1, RCN1, FKBP2, DIAPH1, RBBP7, HNRNPM, RPS4X, TPM4, HSBP1, UBA3, NMT1, MAP7D1, POLR2H, NUP155, PRDX5, EEF1G, RPN2, DDX3Y, LAP3, PPP2R1A, GSDME, XPO1, CAPN2, PTPN1, S100A16, VAT1, SPTBN1, RNASET2, PTK7, ATP5F1A, RPS27L, MYDGF, MAP1B, TNFAIP8, ELOB, LASP1, NAP1L4, RUVBL2, EIF3E, ACTN4, SNRNP200, PLEC, ABRACL, IL4I1, SRSF11, PHB1, SSR4, HNRNPDL, PSMA1, EIF3A, POGLUT2, PEBP1, NPEPPS, PSMB2, PPP1R12A, CD44, LACTB, COLGALT1, CTNND1, U2AF2, DNPEP, TAGLN2, APRT, NNMT, RPL7A, LGALS1, DLD, ATP5F1B, SEC23IP, CCT7, PGM3, SFN, MTREX, ITGA3, SEC61B, EIF4B, SAMHD1, IMPDH2, ANP32B, DOP1B, S100A11, SKIC8, GBA1, PRKDC, GDI2, HSDL2, NUMA1, ESD, SSRP1, PSAT1, PSMB7, RPS13, PRMT1, HNRNPH2, SMU1, RSU1, PAPSS1, PSME2, BUB3, ACBD3, HKDC1, RPL14, SNRPD2, STAT1, ATP5PD, RPL18, TMOD3, POLD1, SEC24A, SNRPF, HNRNPD, APOL2, CAPRIN1, FSTL1, ATP6V1G1, ILK, RPL12, RPL18A, GNB1, PPIA, HEXB, UGGT1, EIF4H, TRA2A, HSPA5, MT-CO2, LAMP1, SNTB2, S100A10, MYBBP1A, RPS12, TUBA1B, EIF3I, TUBB8, DDX46, ENO1, SEC22B, MINPP1, ALDH1B1, EHHADH, GNAS, STXBP2, GLO1, IPO7, PFDN2, CAPG, MCAM, AK3, DBI, PSMA3, TLN1, HNRNPR, IARS1, WARS1, MCM4, RPL8, SRP14, IPO5, PARP1, PSMB9, LONP1, GALE, CSNK2A2, GAK, BID, OGA, SEC23B, EZR, PAFAH1B1, MRPL12, RPS23, VASP, FAH, PYGL, PDIA5, PEF1, DDAH1, GGH, CMBL, LDHB, PLS1, AHNAK, VPS29, CAVIN3, CUTA, TOM1L2, PCBP2, MAP4, ARHGDIA, NPC2, VPS33A, RBMX, COTL1, NEDD8, MTCH2, MYO1B, HDGFL2, ARF4, FKBP5, SSBP1, DBN1, KCMF1, LIMA1, NCEH1, NANS, LAMC1, USP14, POR, RAP1GDS1, ALDH18A1, AAAS, LAMTOR5, EIF5, HSPA4, USP5, DIDO1, MCTS1, COPZ1, ICAM1, IQGAP1, NOP58, UPF1, GAPDH, PABPC1, PTGES3, ALDOA, SRP9, RBM12B, RPS21, APMAP, CSE1L, AK1, PICALM, VCP, BCLAF1, USP7, IFI35, MYH9, SNRPE, PPA1, TCP1, SNRPD1, GPD2, BSG, TPM2, CTSL, DHX9, CCT2, PDXDC1, RALY, RPL19, PPT1, DAB2, SUPT16H, PSMA2, WDR18, PFKP, HSD17B10, P4HA2, CCT8, SF3A2, RPL15, RAB7A, PSMD4, PABPN1, GAA, SRP68, TECR, DYNLT1, EPRS1, ALYREF, CS, EIF1, PSPC1, TEX10, DDRGK1, SPATS2L, GNG12, COPS4, SNRPC, UBXN1, OLA1, KANK2, DDX17, LSM3, RPL21, ALDH16A1, STK24, MACROH2A2, AP3B1, GBP1, UBA6, MCM5, HNRNPF, PSMF1, LPP, VCAN, TBXT, PPIC, NOP56, COPA, PSMB10, RBM8A, ITGB3, CNN1, AP2A1, PIP4K2C, NUDCD3, PHB2, AKAP12, GART, NUCKS1, PSMD11, SDSL, EEF2, UFD1, AHNAK2, GOT1, NUP93, STK11IP, CMAS, OXCT1, PDLIM5, SLC3A2, TNFAIP2, MACF1, CAPZB, MVP, SUMO2, BCCIP, UFL1, HINT1, VDAC1, PEA15, EIF5B, PSMD1, PPP1CB, PELP1, PRAF2, OPTN, LOXL2, GNS, RPS24, TRIM25, PARVA, HNRNPUL1, CDCP1, ATP5PF, PRP4K, PGK1, CAD, ACTG1, STAT2, TPM3, HDLBP, SYNCRIP, UCHL1, ANXA4, NIBAN2, PSMD14, MACROH2A1, FUS, SCIN, TIGAR, API5, RAB1B, CORO1C, NEXN, ARHGAP1, IDH3A, AKR7A2, GLRX3, RPL22, PAICS, TOM1, RPL10, SLC39A7, CASP3, COPG1, CTNNBL1, COL4A2, EIF4A1, ETFA, HNRNPA2B1, AK4, CAB39, AHCY, CRYAB, TJP1, ARSA, SYNM, RPS5, CLTA, H3C15, GTF2I, MYO1C, UGP2, UBE2L3, COX5A, EIF4A3, VDAC2, PALLD, RPL34, RNPS1, PSMB3, AP1G1, TPR, HSD17B12, GNB2, RPS9, PRDX6, VPS4B, ACIN1, MTX2, MFGE8, SNX1, PLS3, SLC25A5, NUP85, GBE1, PPA2, PALM2AKAP2, MAPRE1, PCBP1, DPY30, CHCHD3, OGDH, RPL32, NAE1, STMN1, ADAR, RPL37A, ATP2A2, USO1, TPI1, RPLP1, EFTUD2, SQOR, ZW10, TXNDC17, NAP1L1, JPT1, PMPCA, COPS5, NASP, HLA-B, IDH2, RPL23A, SAE1, PSMC5, RMDN1, SRSF5, LPCAT1, KPNB1, PAPSS2, DIABLO, CTSB, PSAP, MRI1, ETHE1, PDCD6, PTMA, ATP6V1H, TRAPPC6B, MANF, ADSL, PCNA, CDC73, YWHAQ, YWHAB, PDCD5, XRN2, PML, TNPO2, EIF6, HNRNPH1, KPNA4, CALU, DDX3X, HMGN1, PXN, PFN1, PRRC1, MATR3, VBP1, RPL31, HMGA2, CALD1, STXBP3, SERPINB6, CYCS, SH3BGRL3, JUP, CANX, AARS1, PTGR1, PRMT5, HP1BP3, FLII, LDHA, HNRNPK, RPL29, RBM27, DYNC1LI1, KPNA2, RPS6, FKBP4, PACSIN2, VARS1, NCKAP1, LIG1, CYB5R1, AIP, RUVBL1, PDIA3, GNAQ, NONO, NBAS, FH, GRB2, ESYT1, MYH10, PAFAH1B3, TCOF1, CAPN1, SRSF1, SF3B3, PRKAR1A, HUWE1, PDIA6, ACAA1, DDB1, SRRT, HPRT1, RPS2, APEX1, CLIC1, XPNPEP1, RPA3, ATP5PB, KRT18, IGF2R, GSR, PABPC4, FARP1, ERP44

Column: 41598_2018_29240_MOESM2_ESM.xlsx-cell_type_markers_-_RT-qPCR-Gene_names
Caption: expression analysis. RT-qPCR did not reveal significantly different expression of cellular markers (Supplementary Table **S1**)  Supplementary Table S1
Genes (17): AQP1, WT1, VIM, SNAI2, CD68, AQP3, NPHS2, SNAI1, CD14, UPK2, NPHS1, CDH1, AQP4, EPCAM, KRT7, LRP2, FN1

Column: 41598_2018_29240_MOESM2_ESM.xlsx-cell_type_markers_-_proteomics-Gene_names
Caption: expression analysis. RT-qPCR did not reveal significantly different expression of cellular markers (Supplementary Table **S1**)  Supplementary Table S1
Genes (53): SLC25A4, AQP3, AQP1, CD68, FN1, SLC16A3, ATP1B1, SLC25A6, SLC7A5, SLC16A1, SLC3A2, SLC2A1, SLC25A24, AQP2, SLC35B2, CDH2, SLC25A22, SLC25A3, EPCAM, SLC35E1, SLC4A7, SLC4A1AP, SLC25A1, SLC38A2, CDH1, NHERF1, SLC25A12, UPK2, SLC25A5, CDH6, NPHS1, CD14, ATP1B3, SNAI2, SLC12A4, KRT7, SLC25A13, VIM, ATP1A1, CDH13, AQP4, SLC27A4, NPHS2, SLC12A7, NHERF2, LRP2, SLC35F6, SLC12A2, SNAI1, SLC1A5, SLC20A2, SLC25A11, WT1

Column: 41598_2018_Article_29240.nxml--Gene_names
Caption: Fabry disease, which exhibits defects in lysosomal biogenesis upon shRNA-mediated knockdown of α-Gal A activity1**3**  Human podocytes – 22 candidates with altered expressionEPPK1NCAM1PLOD2VCANLAMB1GBAPSAPLAMC1SMPD1NT5ECASP3YWHAZPLOD1CRYZSCARB2SEC. 23BINAPSMF1NUP188IPO4ERO1LCORO1B
Genes (21): LAMB1, LAMC1, YWHAZ, CASP3, NCAM1, ERO1A, IPO4, VCAN, INA, NT5E, PLOD2, PSMF1, PSAP, CRYZ, SMPD1, SCARB2, NUP188, CORO1B, PLOD1, EPPK1, GBA1
